Source: Rummagene, which extracts columns of genes from supplementary tables. Genes are given as human symbols even where the study used another organism, and not in the table's order.

Genes (29): ACKR2, ARHGEF15, ATP5PF, BAG6, C2, C3, C4A, C5, C6, C6orf47, C7, C9, CD80, CENPX, CLIC1, DIO2, DIO3, F2, F3, F5, F7, F8, F9, GPANK1, MAB21L3, MSH5, NDUFA2, PLEKHM1, UBA7
Column: mmc5.xlsx-TableS4-qPCR-Unnamed_1
Caption: Table S4. Characterization of U937 differentiation in response to drugs, related to Figure 2First tab contains qRT-PCR data for gene expression. Second tab contains raw and normalized flow cytometry counts of U937 cells treated with various concentrations of LSD1i and 6MP. Third tab contains raw and normalized flow cytometry data of U937 cells treated with various concentrations of LSD1i and TOFA. Fourth tab contains LC-MS quantification of nucleotides derived from RNA of cells treated with vehicle, LSD1i, 6MP, and combination treatment

Paper: PMC8192696
